Paper: PMC3229612
Gene lists read by software from the paper's tables and supplementary files (Rummagene). Names were converted to human gene symbols, whatever the organism studied; row order is not kept.

Column: 1752-0509-5-190-S7.XLSX-Sheet1-Unnamed_1; 1752-0509-5-190.nxml--Symbol
Caption: functions most significantly associated with this highly predicted set of genes. In Additional File **7**  Additional file 7Table S5; Top biological functions (as determined by IPA). Most statistically significant functions for set were determined and then sorted by # of genes within function. Redundant biological functions (with redundant gene content) were removed and table was limited to 10 biological functions  Click here for file
Genes (39): OASL, SCNN1G, COL4A3, CH25H, CCL4, MX2, PARP11, MXD1, USP18, FOS, ASCL2, ATF3, CMTM2, RND1, ABI3, ALOX5, IFIT2, IL1R2, JUNB, TNFAIP3, IFIT3, CD86, PI3, UPP1, XAF1, IL6, PRSS12, C1QTNF3, LDHC, CXCL10, IFNL1, IDO1, IRX4, IFIT1, TNFSF13B, OAS2, RSAD2, ADM, BATF2

Column: 1752-0509-5-190.pdf-12-Unnamed_0; 1752-0509-5-190.nxml--Unnamed_0
Caption: immune effectors from the differentially expressed genes used to construct the model. In Table **4**  Top inferred regulatory influences for highly cross-predicted genesGene SymbolMXD1C1QTNF3CH25HFOSTNFSF13BCD86TNFAIP3ASCL2IRX4BATF2PARP11CMTM2ADMUSP18PI3IL29UPP1INDOLDHCCXCL10RND1IFIT2IFIT1IFIT3OASLCCL4MX2XAF1IL6RSAD2OAS2CountTrend
Genes (31): UPP1, OAS2, MXD1, OASL, LDHC, IFIT1, CH25H, IFIT2, BATF2, IRX4, IFIT3, C1QTNF3, MX2, USP18, PARP11, RSAD2, CXCL10, XAF1, IL6, IDO1, ADM, CD86, ASCL2, RND1, CCL4, CMTM2, PI3, TNFAIP3, FOS, IFNL1, TNFSF13B

Column: 1752-0509-5-190-S3.XLSX-GeneList-Cluster_membership_of_genes_conserved_between_human_Calu-3_cells_mouse_and_macaque
Caption: functional labels for the clusters, and expression profiles of the four largest clusters in Calu-**3**  Additional file 3Table S2; Supplemental table showing transcripts with conserved dynamics in Calu-3 cells, mouse and macaque responding to VN1203 infection  Click here for file
Genes (200): CDH16, LAMA3, PROM2, THBS1, TRIP13, CFLAR, RASL10B, MYH14, LMNB1, TRIM34, GLS, PLTP, CKMT2, NCOA7, UHRF1, SPP1, ANO1, CCL2, AURKB, TRIM14, ADM, KCNN2, CTSF, OSM, PIK3AP1, CIRBP, LAT2, HASPIN, PARP12, COL12A1, SGK2, IFNB1, ZC3HAV1, SLC37A2, FGF1, KAZALD1, PTX3, OLFML2A, IRF5, HMMR, KRT13, ANK1, CD274, BATF2, MX2, ATF3, SDC3, RNF213, CD86, IL11, SLC30A2, C1QTNF2, SLC15A3, ANKFY1, TMEFF2, GCH1, TMEM140, PAQR9, ASCC3, RBP7, VPREB3, LTA, ITGAM, CHEK1, GBP2, CXCL10, CASP1, SST, IFI30, RSAD2, COCH, SHISA2, SPAG5, PYCARD, SLC60A1, EYA4, KYNU, IL1R2, IFIT3, MATN4, GPRC5A, KMT5C, HIVEP3, IFIH1, GLDC, AREG, LIPG, DSP, MXD1, STAT1, DIO2, FAP, PRKCZ, ELF3, ZBP1, RGS16, SH3GL2, RIPK2, TLR6, BIRC3, UPP1, EDIL3, VMP1, ASPM, RND1, IFNA4, CCL7, OAS3, DAPP1, SELE, MAPT, TNF, IGFBP5, SAMD9L, NNMT, SYCP2, IFI44, IDO1, CFB, PLEKHA6, HEY1, NUP210L, LAG3, EPHX1, MCM10, PARP11, DIO3, IL6, SHCBP1, LTBP3, CCL4, IFIT1, LST1, MYL3, PLSCR2, CH25H, CCL17, CCNB1, ADAP2, MYH10, FRAS1, CXCL5, IRF2, SLC39A14, KIF5C, JUNB, RIGI, TNFAIP3, USP18, ZC3H12A, ASS1, CACNA1G, H1-5, IL18RAP, NOCT, LPCAT2, RTKN2, TLR2, PGBD5, TPX2, PLAT, TLR3, IFIT2, TMC5, TNFAIP6, FOSL1, SLC26A4, SEMA7A, KRT28, FZD2, SOX18, RTP4, HTR7, MOV10, CYP1A1, COLGALT2, PLXDC2, RASD1, EXO1, CDCA2, VNN1, TCAP, ITGB1BP2, CENPE, C3AR1, CDKN1A, TRIM69, MYRIP, GCG, ALDH1B1, SEMA3E, TOP2A, CSF3, FYB1, CD40, OAS2, SLCO4A1, CCL5, TMEM163, HAVCR2
